Paper: PMC10335935
Gene lists read by software from the paper's tables and supplementary files (Rummagene). Names were converted to human gene symbols, whatever the organism studied; row order is not kept.

Column: 41588_2023_1428_MOESM5_ESM.xlsx-Table_S2_MTAG_POAG_in_European-Unnamed_28
Caption: The study design is illustrated in Fig. **1**  Supplementary Tables 1–16
Genes (127): ABI3BP, ABO, ACOXL, ADAM15, ADAMTS15, ADAMTS8, ADGRB2, ADGRL3, AFAP1, ALX3, ANGPT1, ANKH, ANTXR1, APP, ARHGAP20, ARHGEF12, ARHGEF3, ATXN2, BABAM2, BBS9, BCAR3, BCAS3, BICC1, CADM2, CAV2, CDH11, CELF2, CHEK2, CLIC5, COL11A1, COL24A1, COL4A1, CSNK2A2IP, DGKG, EFEMP1, EMID1, ETS1, EXOC2, EXOC6, EYA2, FAM13A, FANCA, FAT4, FERMT2, FLNB, FMNL2, FNDC3B, GAS7, GLIS1, GMDS, GNB3, GTF2E2, HERC2, HSPA12A, IL34, ITPR2, JAKMIP2, KALRN, KANK2, KCNK5, KLF5, LINC02210-CRHR1, LMO7, LOXL1, LPP, LPXN, LRMDA, LTBP1, MECOM, MEIOSIN, MINAR2, MSI2, MYH13, NPAS2, PARD3B, PCSK5, PDE7B, PKHD1, PLCE1, PLEKHA7, PLXND1, POU6F2, PPP1R12B, PRDM16, PRKAG2, PRKCE, PRRC2A, PRSS23, PTBP1, PURG, RARB, RELN, RERE, RPH3A, RSPO1, SCFD2, SEMA3E, SMAD6, SMG6, SPI1, SRSF3, ST7L, SYN3, TAF4, TAL1, TCF12, TCF7L2, TFAP2B, THSD4, THSD7A, TLE3, TMCO1, TMEM181, TNS1, TRAPPC3, TSPAN18, TSPAN4, TTLL5, TXNRD2, TYR, VAV2, WNT9B, ZFP36L2, ZNF366, ZNF516, ZNF638, ZNF652

Column: 41588_2023_1428_MOESM5_ESM.xlsx-Table_S2_MTAG_POAG_in_European-Unnamed_29
Caption: The study design is illustrated in Fig. **1**  Supplementary Tables 1–16
Genes (214): ABCA1, ABI3BP, ABO, ABRA, ABRAXAS2, ACOXL, ADAM15, ADAMTS15, ADAMTS19, ADAMTS20, ADAMTS8, ADGRB2, ADGRL3, AFAP1, AKR1A1, ALCAM, ALX3, ANAPC1, ANGPT1, ANGPTL2, ANKH, ANKRD55, ANTXR1, APP, ARHGAP20, ARHGEF12, ARHGEF3, ASB7, ATXN2, BABAM2, BBS9, BCAR3, BCAS3, BICC1, BMP2, C3orf38, CADM2, CAV2, CD109, CDH11, CHEK2, CLIC5, COL11A1, COL24A1, COL4A1, COL4A3, CRHR1, CTTNBP2, CYP26A1, DDHD1, DGKG, DLEU7, DRAP1, EFEMP1, EMCN, EMID1, ERG, ETS1, EXOC2, EXOC6, EYA2, FAM13A, FAM241A, FANCA, FAT4, FBXO32, FER, FERMT2, FGF9, FHL3, FLNB, FMNL2, FNDC3B, FOXC1, FTMT, GAS7, GJA1, GJD2, GLIS1, GMDS, GNB3, GSX2, GTF2E2, HERC2, HLA-G, HSF2, HSPA12A, IFT54, IGF1, IL34, ITGB3, ITPR2, JAKMIP2, KALRN, KANK2, KBTBD8, KCNK5, KLF5, LIF, LMX1B, LOXL1, LPP, LPXN, LRMDA, LTBP1, LTBP2, LTO1, LYPLAL1, MAT1A, ME3, MECOM, METTL15, MSI2, MYH13, MYO16, NFIA, NPAS2, NPC2, NUDT7, OR4C11, OR4C45, OTUD7B, PARD3B, PCSK5, PDE7B, PELO, PITX2, PKHD1, PKIA, PLCE1, PLEKHA7, PLXND1, PNPT1, POU6F2, PPP1R12B, PRDM16, PRKAG2, PRKCE, PRRC2A, PRSS23, PRTFDC1, PTBP1, PTHLH, PTPN1, PTPN11, PURG, RARB, RELN, RERE, RFX4, RPE65, RSPO1, RUNX2, SALL1, SCFD2, SEMA3B, SEMA3C, SEMA3E, SEPTIN7, SIX1, SIX3, SIX5, SLC2A12, SMAD6, SMG6, SOS2, SPAG16, SPI1, SPTBN1, SPTSSA, SRSF3, ST7L, STOX2, SYN3, SYNE3, SYT13, TAF4, TAL1, TCF12, TCF7L2, TES, TFAP2B, TGFB2, THSD4, THSD7A, TLE3, TMCO1, TMEM135, TMEM181, TMTC2, TNS1, TRAPPC3, TRIB2, TRIM71, TRIOBP, TSC22D2, TSEN15, TSHR, TSPAN11, TSPAN18, TSPAN4, TTLL5, TXNRD2, TYR, VAV2, VDAC1, VPS13C, WDR75, WNT9B, ZFP36L2, ZNF366, ZNF516, ZNF638, ZNF652

Column: 41588_2023_1428_MOESM5_ESM.xlsx-Table_S3_multi-ancestry_meta-Unnamed_28
Caption: The study design is illustrated in Fig. **1**  Supplementary Tables 1–16
Genes (158): ABCA1, ABI3BP, ABITRAM, ABLIM3, ABO, ACOXL, ADAM15, ADAMTS15, ADAMTS6, ADAMTS8, ADAMTSL2, ADGRL3, AFAP1, AGBL2, ALX3, ANGPT1, ANKH, ANTXR1, ANXA11, ARHGAP1, ARHGEF12, ARHGEF3, ATXN2, BABAM2, BBS9, BCAR1, BCAR3, BCAS3, BICC1, BMP2, BNC2, CADM2, CALD1, CCDC3, CDH11, CDH23, CELF2, CHEK2, CLIC5, COL16A1, COL24A1, COL4A1, CREB5, CROCC2, CSNK2A2IP, DDR2, DGKG, DNM3, EHMT2, EMID1, ERG, ETS1, EXOC2, EXOC6, EYA2, FAM13A, FANCA, FAT4, FERMT2, FHL3, FLNB, FMNL2, FNDC3B, GAS7, GLIS1, GLIS3, GMDS, GNB3, GTF2E2, HERC2, HMGA2, HSPA12A, IL34, ITPR2, KALRN, KANK2, KCNK5, KLF5, LHPP, LINC02210-CRHR1, LMO7, LMX1B, LOXL1, LPP, LRMDA, LTBP1, ME3, MECOM, MET, MICAL3, MINAR2, MOV10, MSI2, MTUS1, MYH13, NEDD4, NHERF2, NPAS2, NR5A2, PARD3B, PARVA, PCSK5, PDE7B, PKHD1, PLCE1, PLEKHA7, PLEKHS1, PLXND1, POU6F2, PPP1R12B, PRDM16, PRKAG2, PRKCE, PTBP1, PURG, RALGPS1, RARB, RELN, RERE, RSPO1, SCARF2, SCFD2, SIX5, SIX6, SLC2A12, SLC38A11, SRSF3, SYN3, TAF4, TAL1, TBC1D13, TCF12, TCF7L2, TESK2, TET1, TFAP2B, THSD4, THSD7A, TLE3, TMCO1, TMEM119, TMEM181, TNS1, TRAPPC3, TSPAN18, TSPAN4, TTLL5, TXNRD2, TYR, UMPS, VAV2, WNT9B, YAP1, ZFP36L2, ZNF366, ZNF516, ZNF638, ZNF652

Column: 41588_2023_1428_MOESM5_ESM.xlsx-Table_S3_multi-ancestry_meta-Unnamed_29
Caption: The study design is illustrated in Fig. **1**  Supplementary Tables 1–16
Genes (246): ABCA1, ABI3BP, ABITRAM, ABLIM3, ABO, ABRA, ACOXL, ADAM15, ADAMTS15, ADAMTS19, ADAMTS20, ADAMTS6, ADAMTS8, ADAMTSL2, ADGRL3, AFAP1, AGBL2, ALCAM, ALX3, ANAPC1, ANGPT1, ANGPT2, ANKH, ANKRD55, ANTXR1, ANXA11, APP, ARHGAP1, ARHGAP20, ARHGEF12, ARHGEF3, ATXN2, BABAM2, BBS9, BCAR1, BCAR3, BCAS3, BICC1, BMP2, BNC2, C3orf38, CADM2, CALD1, CAV1, CCDC3, CDC42BPA, CDH11, CDH23, CDK6, CHEK2, CLIC5, CNTF, COL11A1, COL16A1, COL24A1, COL4A1, CREB5, CRHR1, CTNND1, CTTNBP2, DCBLD2, DDHD1, DDR2, DGKG, DHRS3, DLEU7, DNM3, DRAP1, EFEMP1, EHMT2, EMCN, EMID1, ERG, ETS1, EXOC2, EXOC6, EYA2, FAM13A, FAM241A, FANCA, FAT4, FBXO32, FER, FERMT2, FGF9, FHL3, FLNB, FMNL2, FNDC3B, FOXC1, FOXP4, FTMT, GAS7, GJA1, GJD2, GLIS1, GLIS3, GMDS, GNB3, GSX2, GTF2E2, HERC2, HMGA2, HSF2, HSPA12A, IL34, INTU, ITGB3, ITPR2, KALRN, KANK2, KBTBD8, KCNK5, KIF11, KLF5, LHPP, LMO7, LMX1B, LOXL1, LPP, LRMDA, LTBP1, LTBP2, LTO1, LYPLAL1, ME3, MECOM, MET, METTL15, MICAL3, MOV10, MSI2, MTUS1, MYH13, MYO16, MYOF, NEDD4, NFIA, NHERF2, NPAS2, NPC2, NR5A2, NUDT7, OR4C11, OSM, OTUD7B, PARD3B, PARVA, PCSK5, PDE7B, PELO, PITX2, PKHD1, PKIA, PLCE1, PLEKHA7, PLEKHS1, PLXND1, PNPT1, POU6F2, PPP1R12B, PRDM16, PRKAG2, PRKCE, PRSS23, PRTFDC1, PSMG1, PTBP1, PTHLH, PTPN1, PURG, RALGPS1, RARB, RELN, RERE, RPE65, RSPO1, RUNX2, SALL1, SCARF2, SCFD2, SEMA3B, SEMA3C, SEMA3E, SEPTIN7, SIX3, SIX5, SIX6, SLC2A12, SLC38A11, SLC6A15, SLCO3A1, SMAD6, SMG6, SOS2, SPTBN1, SPTSSA, SRSF3, STOX2, SYN3, SYNE3, SYT13, TAF4, TAL1, TBC1D13, TCF12, TCF7L2, TES, TESK2, TET1, TFAP2B, TGFB2, THSD4, THSD7A, TLE3, TMCO1, TMEM119, TMEM181, TMTC2, TNR, TNS1, TRAPPC3, TRIB2, TRIM71, TRIOBP, TSC22D2, TSEN15, TSHR, TSPAN11, TSPAN18, TSPAN4, TTLL5, TXNRD2, TYR, UMPS, VAV2, VDAC1, VPS13C, WDR75, WNT9B, YAP1, ZFP36L2, ZNF366, ZNF516, ZNF638, ZNF652

Column: 41588_2023_1428_MOESM5_ESM.xlsx-Table_S4_Gene-based_analysis-Unnamed_9
Caption: The study design is illustrated in Fig. **1**  Supplementary Tables 1–16
Genes (339): ABCA1, ABI3BP, ABLIM2, ABLIM3, ACOXL, ACP2, ADAM12, ADAM15, ADAMTS19, ADAMTS6, ADAMTS8, ADPRS, AFAP1, AGBL2, ALDH9A1, ALX3, ANGPT1, ANGPT2, ANGPTL2, ANKH, ANKRD54, ANTXR1, AP5B1, ARFGAP2, ARHGAP1, ARHGAP20, ARHGAP27, ARHGEF12, ARIH2, ARL17B, ATF6B, ATP5PF, AZU1, BABAM2, BANF1, BBS9, BICC1, BNIP1, BTBD18, C14orf39, C1QTNF4, C22orf23, CADM2, CALD1, CAPZA1, CAV1, CAV2, CCDC17, CCDC3, CDH11, CDKN2A, CDKN2B, CELF1, CFL1, CHEK2, CKAP5, CLIC5, COL11A1, COL16A1, COL24A1, COL4A1, COL4A3, COL4A4, COL5A2, COL8A2, CREBRF, CRHR1, CSTPP1, CTNND1, CTSW, CYB561D2, DDB2, DHRS7, DNAJB1, DNAJB14, DNALI1, DUSP1, DYDC2, EEF1AKMT2, EFCAB12, EFEMP1, EFEMP2, EGLN3, EHBP1L1, EHMT2, EIF3L, ELP4, EMCN, EMID1, ETS1, EXOC2, EXOC6, EYA2, F2, FAM180B, FAM53B, FANCA, FAT4, FBXO32, FERMT2, FIBP, FIP1L1, FLNB, FMNL2, FNBP4, FNDC3B, FOLH1, FOSL1, FOXP1, FRMD8, GABPA, GAS7, GATA2, GATD1, GCAT, GLIS1, GMDS, GNAI2, GNAT1, GNB1L, GNL2, GPR88, GSX2, GTF2E2, H1-0, H1-8, HAUS4, HLA-A, HLA-F, HMCN1, HYAL1, HYAL3, IFRD2, IFT122, IFT43, IL34, ITGB5, ITPR2, JAKMIP2, JAM2, KALRN, KANSL1, KAT5, KCNK5, KCNK7, KCTD20, KLF5, KLHL27, LAMTOR3, LATS2, LGALS1, LMO7, LMX1B, LOXL1, LRP4, LRRC52, LRRC9, LTBP1, LTBP3, LYPLAL1, MADD, MAFF, MAP3K11, MAP7D1, MAPT, MAT1A, MBD4, ME3, MEAF6, MECOM, MED19, MFF, MGST3, MICALL1, MINAR2, MNAT1, MOV10, MSI2, MTCH2, MUC13, MUCL3, MUS81, MUTYH, MVB12B, MYBPC3, MYO1C, NASP, NCR3LG1, NDUFS3, NEU1, NOL12, NR1H3, NR5A2, NSF, NTAQ1, NTHL1, NUCB2, NUP160, OBP2B, OR4B1, OR4C5, OR5D13, OR9Q1, PACSIN3, PARD3B, PCNX3, PCNX4, PDE7B, PDXP, PICK1, PIK3C2A, PKHD1, PLA2G6, PLCE1, PLEKHA7, PLEKHM1, PLEKHS1, PLPPR3, PNPLA2, PNPT1, POLR2F, POU2F3, POU6F2, PPT2, PRDM16, PRKAR2A, PRKCE, PRMT5, PRSS23, PSMC3, PTBP1, PTPMT1, PTPRJ, PURG, PXT1, QRICH1, RAD51B, RAI14, RALGPS1, RAPSN, RARB, RASSF1, RBM23, RBPMS, REEP3, RELN, RFPL1, RFX4, RHOC, RIC8B, RNASEH2C, RPE65, RPL31, RPS13, RSPO1, RTL10, RTN4RL2, SACK1A, SART1, SCFD2, SCYL1, SEMA3F, SEMA6C, SEPTIN7, SIPA1, SIX1, SIX4, SIX6, SLC25A20, SLC26A2, SLC30A10, SLC38A6, SLC39A13, SLC48A1, SMAD6, SMG6, SMIM18, SNIP1, SNX32, SOX10, SPI1, SPPL2C, SRR, ST7L, STH, STK38, STOX2, STRIP1, SYN3, TAF4, TAL1, TBC1D8, TCEA2, TCF12, TCF7L2, TES, TESK2, TFAP2B, TFEC, TGFB3, THADA, THSD7A, TIMP3, TLCD5, TMCO1, TMEM115, TMEM119, TMEM181, TMX2, TRAPPC3, TRIB2, TRIM31, TRIM40, TRIM64C, TRIOBP, TSC2, TTC28, TXNRD2, UMPS, USP19, VARS2, VAV2, VCAM1, WDR6, WNT2B, WNT3, WNT9B, YPEL4, ZDHHC5, ZFP36L2, ZFP91, ZMYND10, ZNF276, ZNF280D, ZNF366, ZNF408, ZNF638, ZNF652, ZNRD2

Column: 41588_2023_1428_MOESM5_ESM.xlsx-Table_S7_esQTL_colocalization-Unnamed_38
Caption: The study design is illustrated in Fig. **1**  Supplementary Tables 1–16
Genes (12): ABI3BP, AGBL2, ALDH2, CLIC5, CYP26A1, DGKG, KLF5, MC1R, MEAF6, PSMC3, TAF4, THSD7A

Column: 41588_2023_1428_MOESM5_ESM.xlsx-Table_S8_esQTL_colocalization_m-Unnamed_28
Caption: The study design is illustrated in Fig. **1**  Supplementary Tables 1–16
Genes (36): ABLIM3, ANKH, ATP5PF, BCAR1, CLEC18C, COL4A1, DLST, DYDC1, EEF1AKMT2, EFEMP1, EMID1, IFT172, KALRN, LMO7, LPP, LYPLAL1, ME3, MICAL3, NT5C3A, NUCB2, PTBP1, RBPMS, RERE, SACK1A, SHTN1, SMAD6, SPTBN1, TGFB3, TLCD5, TMCO1, TNS1, TTL, TXNRD2, YAP1, ZNF516, ZNF638

Column: 41588_2023_1428_MOESM5_ESM.xlsx-Table_S8_esQTL_colocalization_m-Unnamed_38
Caption: The study design is illustrated in Fig. **1**  Supplementary Tables 1–16
Genes (8): CLIC5, CTNNAL1, DGKG, EEF1AKMT2, KALRN, NPC2, PSMC3, VCAM1

Column: 41588_2023_1428_MOESM5_ESM.xlsx-Table_S9_TWAS_in_retina_tissue-Unnamed_1
Caption: The study design is illustrated in Fig. **1**  Supplementary Tables 1–16
Genes (76): ACP2, ARHGAP27, C11orf68, CAV1, CBY1, CCDC87, CCDC91, CD248, CDC42SE1, CELSR3, CFL1, CLIC5, COL11A1, COL8A2, CYP26A1, CYP26C1, DNAJC7, ELP4, ENDOG, ENG, ERO1A, FMNL2, FOXF1, GAS2L1, GCNT1, GPBP1L1, GSR, HACD4, HAUS4, HAX1, HYAL1, ID1, IFT27, KALRN, KAT5, KCTD20, KIF18A, LAMB2, LRRC41, LYPLAL1, MAFB, MED19, MICALL1, MRPL11, MRPL39, MVB12B, NDUFS3, NEFH, NF2, NOC2L, NSF, PBX3, PHOSPHO1, PITPNB, PRPF40A, PTPMT1, PURG, QRICH1, RNF215, SAC3D1, SELENOH, SH3BP1, SIPA1, SLC2A12, SNX32, SORCS2, SRR, STIP1, STYX, TCF7, TIMM10, TM7SF2, TMEM119, TXNRD2, ZC3H11B, ZNF638

Column: 41588_2023_1428_MOESM5_ESM.xlsx-Table_S10_pQTL_MR-Unnamed_8
Caption: The study design is illustrated in Fig. **1**  Supplementary Tables 1–16
Genes (33): ADAMTSL2, ADPGK, AGRN, BDNF, BRICD5, C1orf226, C9, CD36, CLSTN3, COMT, CSF2RA, CXCL9, DAG1, DCXR, DLL4, DRGX, EIF3G, ENG, EPHA4, F2, IL1R2, JAG1, KIRREL2, KREMEN1, NOTCH1, PLK1, PPP3R1, RNF150, SEMA6B, SPON2, TEK, TLL1, VPS26A

Column: 41588_2023_1428_MOESM5_ESM.xlsx-Table_S11_PWAS-Unnamed_1
Caption: The study design is illustrated in Fig. **1**  Supplementary Tables 1–16
Genes (1265): A1BG, A4GALT, ABO, ACAA1, ACADVL, ACAN, ACAP2, ACE, ACP1, ACP5, ACP6, ACTN1, ACVRL1, ACYP2, ADA2, ADAM22, ADAM23, ADAMTS13, ADAMTS5, ADAMTSL1, ADAMTSL2, ADGRE2, ADGRF5, ADGRG1, ADH1A, ADH1C, ADH5, ADH6, ADH7, ADIPOQ, ADK, ADM, ADPRS, ADSS1, AFM, AGER, AGFG1, AGO3, AGRN, AGRP, AGT, AHCYL1, AHSG, AIF1, AIF1L, AK1, AK2, AKR1A1, AKR1B1, AKR1C3, AKR1C4, AKR1D1, AKR7A2, AKR7A3, AKT1, ALAD, ALCAM, ALDH3A1, ALPG, ALPP, AMBP, AMIGO2, AMPD2, AMY1A, AMY2A, AMY2B, ANG, ANGPT2, ANGPTL1, ANGPTL3, ANGPTL4, ANPEP, ANTXR2, ANXA1, ANXA11, ANXA2, ANXA4, ANXA5, ANXA7, AOC1, AP1G2, AP2A2, APCS, APEX1, APLP2, APMAP, APOA4, APOA5, APOBEC3G, APOC1, APOC3, APOE, APOH, APOL1, APOL3, APOM, APP, APRT, ARFIP1, ARHGAP1, ARHGAP25, ARHGAP45, ARHGEF25, ARRB1, ARSK, ART3, ART4, ASAH2, ASF1A, ASGR1, ASIP, ASL, ASPH, ASPN, ATF6B, ATP1B2, ATRN, ATXN3, AZGP1, B3GAT3, B3GNT2, B3GNT8, B4GALT1, B4GALT2, B4GALT6, B4GALT7, BCAM, BCAN, BCAT2, BCHE, BDH2, BLVRA, BLVRB, BMP1, BMPER, BOC, BOLA1, BPGM, BPI, BPIFB1, BPNT1, BPNT2, BST1, BTD, C11orf68, C1QC, C1QL1, C1QTNF3, C1QTNF5, C1QTNF9, C1RL, C1orf56, C2, C3, C4BPA, C5, C6, C7, C9, CA1, CA10, CA13, CA3, CA6, CACNA2D3, CACYBP, CADM1, CADM2, CALCB, CALCOCO2, CAMP, CAPG, CAPN2, CASP3, CAT, CBL, CBLN1, CBLN4, CBR1, CBR3, CCDC126, CCDC134, CCDC50, CCL14, CCL15, CCL16, CCL17, CCL18, CCL22, CCL23, CCL25, CCL3, CCL5, CCL7, CCL8, CCN4, CCN5, CCT5, CD109, CD14, CD177, CD200, CD200R1, CD209, CD248, CD274, CD300A, CD300C, CD33, CD36, CD46, CD48, CD55, CD58, CD59, CD5L, CD68, CD86, CD8A, CDCP1, CDH17, CDHR5, CDNF, CDON, CEL, CEMIP2, CES1, CFB, CFD, CFH, CFHR1, CFHR2, CFHR4, CFHR5, CFI, CHAD, CHGA, CHI3L1, CHIT1, CHKB, CHL1, CHMP2B, CHRDL2, CHST11, CHST12, CHST4, CHST9, CLEC11A, CLEC12A, CLEC1B, CLEC3B, CLEC4G, CLIC4, CLIC5, CLINT1, CLMP, CLPS, CLSTN1, CLSTN2, CMPK1, CNDP1, CNP, CNRIP1, CNTFR, CNTN1, CNTN2, CNTN4, CNTN5, CNTNAP2, COCH, COL11A2, COL15A1, COL18A1, COL2A1, COL6A1, COL6A2, COL6A3, COL9A1, COLEC11, COLEC12, COMP, COQ8B, CP, CPA4, CPB1, CPB2, CPM, CPN2, CPNE1, CPOX, CPQ, CPXM1, CR1, CR2, CRABP2, CREB3L4, CREG1, CRELD1, CRHBP, CRIPTO, CRISP2, CRISPLD2, CRK, CRLF1, CROT, CRP, CRTAC1, CRTAM, CRYZ, CSF1R, CSF2RB, CSK, CST1, CST2, CST3, CST4, CST5, CST7, CTRB1, CTRB2, CTSB, CTSE, CTSF, CTSH, CTSO, CTSS, CTSV, CTSZ, CX3CL1, CXCL1, CXCL10, CXCL11, CXCL12, CXCL16, CXCL6, CYB5D2, CYB5R2, DAPP1, DARS1, DARS2, DBI, DCLK1, DCTD, DDAH1, DDOST, DDX19A, DDX19B, DECR1, DEFB1, DLK1, DLK2, DLL1, DLL4, DMKN, DNAJA4, DNAJB11, DNAJB4, DNAJC10, DNER, DOK2, DPEP1, DPEP2, DPT, DSC2, DSCAM, DSG2, DTD1, DTD2, DTYMK, DUSP28, DUT, DYNLL2, EBI3, ECH1, ECI1, ECI2, ECM1, EDAR, EDDM3A, EDIL3, EFEMP1, EFNA4, EFNA5, EFNB2, EGF, EGFR, EIF4B, ELANE, EMILIN3, ENG, ENGASE, ENO2, ENO3, ENPEP, ENPP5, ENPP6, ENPP7, ENTPD1, ENTPD5, ENTPD6, EPHA1, EPHA10, EPHA2, EPHA4, EPHA5, EPHB1, EPHB2, EPHB4, EPHB6, ERAP1, ERAP2, ERBB3, ERLEC1, ERO1A, ESAM, ESD, ESM1, EVL, F10, F11, F13B, F2, F5, F7, FABP1, FABP2, FAF2, FAH, FAHD1, FAIM, FAM151A, FAM171B, FAM177A1, FAM20A, FAM20B, FAM3B, FAM3D, FAS, FASN, FBLN1, FBLN5, FCER2, FCGR2A, FCGR2B, FCGR3A, FCGR3B, FCMR, FCN1, FCN2, FCN3, FCRL1, FCRL3, FCRL4, FCRL6, FCRLB, FER, FETUB, FGF2, FGF7, FGFBP3, FGFR1, FGFR3, FGG, FGL1, FH, FHIT, FJX1, FKBP1B, FKBP4, FKBP7, FLII, FLRT2, FLRT3, FMOD, FN1, FOLR2, FOLR3, FREM2, FRZB, FST, FSTL1, FUT3, FUT5, FUT8, GAA, GABARAPL2, GALNT13, GALNT16, GAS1, GAS6, GBP1, GBP2, GC, GCA, GCLM, GDF15, GDI2, GFRA1, GFRA2, GFRAL, GGH, GHR, GKN2, GLCE, GLIPR2, GLRX, GLRX2, GLTPD2, GLUL, GM2A, GMFG, GMPR, GMPR2, GNLY, GNPNAT1, GNPTG, GNRH2, GOLM1, GP1BA, GP6, GPC1, GPC5, GPD1, GPNMB, GPT, GPX7, GRAMD1C, GREM1, GREM2, GRHPR, GRN, GSN, GSR, GSS, GSTA1, GSTM1, GSTM3, GSTM4, GSTO1, GSTP1, GSTZ1, GUCA2B, GUK1, GUSB, GXYLT1, GZMK, H6PD, HADH, HAGH, HAPLN1, HARS1, HAVCR1, HAVCR2, HBZ, HDGF, HDHD2, HEBP1, HEXB, HEXIM1, HGFAC, HIBCH, HINT1, HK3, HLA-DQA2, HMBS, HNRNPAB, HP, HPGDS, HRG, HS3ST3A1, HS3ST3B1, HS6ST1, HS6ST3, HSP90B1, HSPA13, HSPA1A, HSPB1, HSPG2, HTATIP2, HTN3, HTRA1, HYAL1, IBSP, ICAM1, ICAM5, ICOSLG, ID1, IDH1, IDI2, IDUA, IFNAR1, IGDCC4, IGF1R, IGF2R, IGFBP2, IGFBP3, IGFBP6, IGFBP7, IGFLR1, IGLL1, IGLON5, IGSF3, IGSF8, IHH, IL10RB, IL11RA, IL12B, IL15RA, IL16, IL17B, IL17RA, IL17RD, IL18BP, IL18R1, IL1R1, IL1R2, IL1RAP, IL1RN, IL20RA, IL22RA2, IL23R, IL27RA, IL2RA, IL2RB, IL33R, IL36R, IL5RA, IL6R, IL6ST, IL7R, IMPA1, INHBA, INHBB, INHBC, INPP5B, IRAG1, IRF3, ISG15, ISLR2, ITIH1, ITIH2, ITIH3, ITIH4, ITIH5, ITLN1, ITPA, JAG1, JAM3, KDR, KIAA1549L, KIFBP, KIR2DL3, KIRREL2, KL, KLB, KLK10, KLK11, KLK13, KLK14, KLK15, KLK7, KLK8, KLKB1, KNG1, KPNA6, KREMEN1, KRT1, KYNU, LAG3, LAMC2, LANCL1, LAP3, LARGE1, LAYN, LBP, LCT, LDHA, LDLRAP1, LECT2, LEFTY2, LEPR, LGALS3, LGALS3BP, LGALS4, LGALS7, LGALS9, LGALSL, LGMN, LGR5, LIFR, LILRA2, LILRA4, LILRA5, LILRA6, LILRB1, LILRB2, LILRB3, LILRB5, LINGO1, LIPN, LMAN2, LMAN2L, LONP1, LRIG1, LRIG3, LRP11, LRP4, LRP8, LRPAP1, LRRC15, LRRC32, LRRC4C, LSAMP, LTA4H, LTBP4, LUM, LY75, LY9, LYN, LYPD3, LYVE1, MAN1A2, MAN1C1, MAN2B2, MANBA, MANEA, MANF, MANSC1, MANSC4, MAP3K3, MAPK12, MAPK3, MAPK9, MAPKAPK2, MAPRE1, MATN2, MATN3, MATN4, MAX, MBL2, MCL1, MDGA1, MDGA2, MESD, MET, METTL24, MFAP2, MFAP4, MFGE8, MFNG, MGAT4B, MGP, MIA, MICA, MICB, MIF, MLN, MMP1, MMP10, MMP12, MMP13, MMP19, MMP2, MMP7, MMP8, MMP9, MPO, MRC2, MSMB, MSR1, MST1, MTAP, MTHFD1, MTHFS, MTHFSD, MTIF3, MUC16, MX1, MXRA7, MXRA8, MYO6, MYOC, NAAA, NADK, NAGK, NAGLU, NAGPA, NANS, NAP1L4, NAPA, NAPG, NAXE, NCAM1, NCAM2, NCAN, NCF1, NCK2, NCR1, NCR3, NDST1, NECTIN2, NEGR1, NEK7, NELL1, NEO1, NETO1, NFASC, NID1, NID2, NISCH, NLGN1, NLGN2, NME2, NME4, NMRAL1, NMT2, NOG, NOTCH1, NOTCH3, NOTUM, NPNT, NPPB, NPTX1, NPTX2, NPTXR, NPW, NQO1, NQO2, NRP1, NRP2, NSFL1C, NT5C, NT5C3A, NT5E, NTF3, NTM, NTN1, NTN4, NTNG1, NTRK2, NTRK3, NUCB1, NUDT12, NUDT2, NUDT5, NUDT9, OAF, OBP2B, OGN, OLFM1, OLFM2, OVCA2, OXT, P4HB, PAK4, PAM, PAPPA, PARK7, PCDH10, PCDH9, PCK1, PCOLCE, PCOLCE2, PCSK1, PCSK7, PCSK9, PCYOX1, PDCD1LG2, PDCD5, PDCD6, PDCD6IP, PDE5A, PDGFD, PDGFRB, PDGFRL, PDHX, PDIA5, PDLIM1, PDXK, PEAR1, PEBP1, PENK, PEX14, PF4, PF4V1, PFKM, PGAM2, PGD, PGLS, PGLYRP1, PGLYRP2, PGLYRP3, PGP, PHPT1, PIANP, PIGR, PILRA, PIN1, PIP, PKDCC, PKM, PLA2G2A, PLA2R1, PLAT, PLAU, PLAUR, PLCB1, PLCG1, PLCG2, PLD3, PLEK, PLEKHA1, PLG, PLTP, PLXNA1, PLXNA4, PLXNB2, PLXNC1, PLXND1, PMEL, PMM2, PNKP, PNLIPRP1, PNLIPRP2, PNP, POFUT1, POFUT3, POGLUT1, POGLUT3, POMGNT2, POR, POSTN, PPCS, PPIC, PPID, PPIE, PPIF, PPIH, PPIL1, PPM1A, PPT1, PRCP, PRDX1, PRDX3, PRDX6, PREP, PRKCA, PRKCB, PRKCSH, PROC, PROK2, PROS1, PRSS1, PRSS2, PRSS22, PRSS27, PRSS57, PRSS8, PRTN3, PRXL2A, PSAPL1, PSAT1, PSG3, PSG4, PSG5, PSMB1, PSMB4, PSMD9, PSME2, PTGFRN, PTGR1, PTGR3, PTK7, PTN, PTPRJ, PTPRS, PTPRU, PXDN, PYGL, PYY, QDPR, QPCT, QPCTL, QSOX2, RAB21, RAB2A, RAB6B, RARRES1, RARRES2, RBM17, RBP1, RBP7, RCN3, RDX, RECQL, REG1A, REG1B, REG3A, REG3G, REG4, RELT, REN, RET, RETN, RGMA, RGMB, RGS10, RHOC, RIDA, RIPK2, RMDN1, RNASE1, RNASE2, RNASE3, RNASE4, RNASE6, RNASET2, RNPEP, ROBO1, ROR1, ROR2, RSPO1, RSPO2, RSPO3, RSPO4, RTN4R, RTP4, S100A12, S100A16, S100A4, S100A6, S100A7, SAA1, SAA2, SAA4, SAR1A, SARS2, SAT2, SBDS, SCARA5, SCARF1, SCARF2, SCG3, SCGB3A1, SCO2, SCUBE1, SECTM1, SELENOM, SELENOW, SELL, SELP, SELPLG, SEMA3C, SEMA3E, SEMA3G, SEMA4A, SEMA4D, SEMA5A, SEMA6A, SEMA6B, SEMA7A, SERPINA1, SERPINA10, SERPINA11, SERPINA12, SERPINA3, SERPINA4, SERPINA5, SERPINA9, SERPINB13, SERPINB8, SERPIND1, SERPINE1, SERPINE2, SERPINF1, SERPINF2, SERPING1, SERPINH1, SEZ6L, SFRP1, SFRP4, SFTPB, SFTPD, SH3BGRL2, SH3BGRL3, SH3GLB2, SHANK3, SHBG, SHC1, SHH, SHMT1, SIGLEC12, SIGLEC14, SIGLEC15, SIGLEC5, SIGLEC6, SIGLEC7, SIGLEC9, SIRPA, SIRPB1, SIRPG, SLAMF6, SLAMF7, SLIT2, SLITRK3, SLITRK5, SLITRK6, SLPI, SMAP1, SMOC1, SMOC2, SMPD1, SMPDL3A, SNUPN, SNX8, SOD3, SORD, SPARC, SPARCL1, SPATA20, SPHK1, SPINK1, SPINK2, SPINK4, SPINK6, SPINK7, SPINT1, SPINT2, SPINT3, SPOCK2, SPOCK3, SPON1, SPON2, SRA1, SRGN, SRL, ST13, ST3GAL1, ST3GAL6, ST6GALNAC2, ST6GALNAC6, ST8SIA6, STAMBP, STARD5, STAT3, STX18, STX7, STX8, SVEP1, SWAP70, TAC1, TAFA5, TAGLN2, TALDO1, TAPBP, TAPBPL, TARS1, TAX1BP3, TBC1D5, TBCB, TBCE, TBL2, TCL1A, TCN1, TCN2, TEK, TEPSIN, TESC, TFF1, TFF2, TGFBI, TGFBR3, THBS2, THBS4, THG1L, THSD1, TIE1, TIMP3, TIMP4, TINAGL1, TIRAP, TLL1, TLR1, TLR3, TMED2, TMEFF1, TMEM132A, TMEM132B, TMEM132C, TMEM132D, TMEM190, TNC, TNFAIP6, TNFAIP8, TNFRSF10D, TNFRSF11B, TNFRSF17, TNFRSF1A, TNFRSF1B, TNFRSF21, TNFSF12, TNFSF13B, TNFSF14, TNFSF15, TNFSF8, TNR, TNXB, TP53I3, TPI1, TPP1, TPSAB1, TPSB2, TPST1, TPST2, TPT1, TRABD2A, TREM1, TREM2, TREML2, TRIL, TRIM3, TRIP10, TSTD1, TXNDC15, TXNDC5, TXNL4B, TYMP, TYRO3, UBASH3B, UBE2K, UCMA, UGDH, UGT1A1, UGT1A6, UNC5B, UNC5C, UNC5D, UPP1, UROD, USP15, UST, UXS1, VASN, VAV1, VEGFA, VEGFC, VIT, VOPP1, VPS4A, VSIR, VTA1, VTI1B, VWA1, VWA2, VWC2, WARS1, WFDC1, WFDC2, WFIKKN2, XCL2, XPNPEP1, XXYLT1, YWHAB, YWHAZ, ZFAND1

Column: 41588_2023_1428_MOESM5_ESM.xlsx-Table_S12_Drug_targets-Suppplementary_Table_12_Drug_target_genes_identified_in_this_study_based_on_the_Open_Targets_database
Caption: The study design is illustrated in Fig. **1**  Supplementary Tables 1–16
Genes (69): ABCA1, ALDH2, ANGPT1, ANGPT2, ANPEP, APP, BRD2, CD248, CD4, CDC7, CDK10, CHEK2, COL11A1, COL24A1, COL4A1, COL4A3, COL4A4, COL5A2, COMT, CRHR1, CSF2RA, CTSC, CYP26A1, DDR2, DIO1, DLL4, DPEP1, EGLN3, ENG, EPHA4, F2, FOLH1, GABBR1, GBA1, GSR, HCRTR1, HTR1F, IGF1, ITGB3, ITGB5, KCNJ11, KIF11, LAMB2, LGALS1, MAP3K11, MAPT, MC1R, MET, MST1R, MYL4, NDUFS3, NOTCH1, NPEPPS, NR1H3, PDE6C, PDE7B, PDGFRA, PLK1, PRKCE, PSMC3, PTHLH, RARB, RPE65, RPL31, RPS13, TEK, TGFB3, TNFSF13B, TSHR

Column: 41588_2023_1428_MOESM5_ESM.xlsx-Table_S15_coloc_MR_traits-Unnamed_11
Caption: The study design is illustrated in Fig. **1**  Supplementary Tables 1–16
Genes (22): ABI3BP, ARID5B, ATXN2, CCDC88C, CHEK2, CRHR1, CUX2, ELP4, FAM13A, FNBP4, HMGA2, LTBP3, NSF, RERE, RREB1, SH2B3, TAL1, TCF7L2, TFAP2B, THADA, TNXB, VGLL4

Column: 41588_2023_Article_1428.pdf-12-Gene
Genes (22): ANGPT1, CDC7, CHEK2, COL11A1, COL4A1, COL5A2, CRHR1, CYP26A1, ENG, F2, HTR1F, ITGB3, ITGB5, MAPT, NDUFS3, NR1H3, PDE6C, PRKCE, PSMC3, RPE65, TGFB3, TNFSF13B
